Paper: PMC8708761
Source: Rummagene, which extracts columns of genes from supplementary tables. Genes are given as human symbols even where the study used another organism, and not in the table's order.

Column: ijms-22-13201.nxml--Transcription_Factors
Caption: that BPA exhibited good binding affinity with AR, ESR1, RORA, SOX5, TCF4, and YY1 (**Table 5**)  Molecular docking of ASD-related transcription factors of which the targets were over-represented in BPA-responsive genes and BPA. The molecular docking between ASD-related transcription factors of which the targets were enriched among BPA-responsive genes in the offspring frontal cortex was performed using Discovery Studio 2019 and Autodock 4.2 software. The mean value and standard deviation of binding free energy for each pair of transcription factor and BPA or known ligand were calculated from triplicates. NA, not availableBPA LigandAR−11.07 ± 0.00ESR1RORA−11.05 ± 0.16SOX5TCF4YY1MTF1POU3F2CUX1EGR2
Genes (14): AR CUX1 EGR2 ESR1 MTF1 PAX5 PAX6 POU3F2 RORA SMAD4 SOX5 STAT1 TCF4 YY1

Column: ijms-22-13201.nxml--TFs
Genes (10): AR CUX1 EGR2 ESR1 MTF1 POU3F2 RORA SOX5 TCF4 YY1
